Paper: PMC3577709
Source: Rummagene, which extracts columns of genes from supplementary tables. Genes are given as human symbols even where the study used another organism, and not in the table's order.

Column: pone.0057216.s001.doc-0-Gene
Caption: **Table S1**  Association analysis of SNPs with VF in AGNES cases versus AGNES controls with additional correction for peak CKMB levels. (DOC)  Click here for additional data file
Genes (7): KCNJ2, KLF12, LITAF, SCN10A, SCN5A, SLC35F1, TBX5
